Paper: PMC12750162
Source: Rummagene, which extracts columns of genes from supplementary tables. Genes are given as human symbols even where the study used another organism, and not in the table's order.

Column: mmc1.pdf-1-Gene
Genes (32): AFP ALB ARG1 ASL ASS1 CPS1 CXCR4 CYP1A2 CYP2B6 CYP2C19 CYP2C8 CYP2C9 CYP2D6 CYP2E1 CYP3A4 EPCAM FOXA2 G6PC1 HNF4A KRT19 NANOG NR1H4 NR1I2 OTC POU5F1 SERPINA1 SOX17 SOX2 SOX9 TAT TF UGT1A1

Column: mmc1.pdf-3-Symbol
Genes (35): ADH6 APOC4 APOF AQP9 C6 C9 CFHR1 CP CYP1A2 CYP2D6 CYP2E1 CYP4F2 F9 FMO3 GNMT HAO1 HGFAC HPR HRG HSD11B1 HSD17B13 ITIH3 ITIH4 KLKB1 MASP2 MAT1A PON1 PON3 RDH16 SDS SERPIND1 SLC13A5 SLC25A47 SULT2A1 TDO2

Column: mmc1.pdf-3-Symbol_1
Genes (36): ADH1A ADH4 AFM AGXT AHSG ALB APOH C8B C8G CFHR2 CPB2 CXCL2 CYP2A6 CYP2C8 CYP2C9 CYP8B1 F12 FMO5 GC HABP2 HAMP ITIH1 LEAP2 LECT2 SAA4 SERPINA4 SERPINA6 SERPINC1 SLC10A1 SLC22A1 SLC2A2 SLC38A4 SLCO1B1 TAT UGT2B10 UGT2B15

Column: mmc1.pdf-3-Symbol_2
Genes (21): AKR1C4 AMBP ANGPTL3 APCS APOA2 APOB BAAT C4BPB C8A CFHR3 F2 FGA FGB FGG FGL1 HPX ITIH2 PROC SERPINA11 UGT2B4 VTN
